Source: Rummagene, which extracts columns of genes from supplementary tables. Genes are given as human symbols even where the study used another organism, and not in the table's order.

Genes (20): ADD1, ARHGEF18, C6orf47, CLCN7, DDR1, DPPA3, EMP2, ETS1, FN3K, NCAPD2, NEDD1, OXT, PTPN2, RCBTB1, RGS6, SCAF11, SPATC1L, TGFB1I1, TNFRSF6B, VAMP1
Column: v1.xml-Table_2-Gene

Paper: PMC6413498
